Paper: PMC10943580
Gene lists read by software from the paper's tables and supplementary files (Rummagene). Names were converted to human gene symbols, whatever the organism studied; row order is not kept.

Column: mmc7.csv--Unnamed_1
Genes (2151): STX10, ANKRD28, SPPL3, NCOA2, ZNF558, NOP58, TIPE1, MED20, CD244, TBC1D10B, DBNDD2, ZNF146, CPQ, ARPC3, KLHL25, SAP130, PRR3, SLC35A5, XBP1, SOCS6, PLCG1, GFAP, ZDHHC16, NAP1L4, CHST2, ACSL1, RFX5, SS18L2, CPSF6, WDR83OS, MYLIP, SF3B3, SERPINH1, SLA, TUFM, EIF4B, PHB2, RBKS, SLC2A1, POLD3, SUCLG1, CRADD, P4HA2, BRF2, IHH, MCF2L, SET, DDB1, ING1, SNRPB2, GLTP, CDC42EP2, FAM193A, ARPC4, HNRNPA0, SIAH1, HACD4, LGI2, CDC42EP4, GNG2, N4BP2L1, SRP14, VPS11, SCARB1, FNDC5, TIPE2, RAI1, IGF2, HAUS5, SEC14L1, ZBTB41, ZNF451, BMP8B, SDHD, VDR, NAA38, KCTD12, GLUL, SERPINA1, PKIG, GRAMD2B, PPP1R21, SUFU, ZBTB7B, UTRN, CRTC1, CANX, TOMM70, ZNF768, SETD1B, PRR12, PLSCR1, DPT, ZNF771, MSI2, TMEM59, PPP6R2, ZC3H3, TAS1R1, OBSCN, DNAJB5, PRKAA2, PPP4R3A, KCMF1, AMPD3, GPR137, IDO1, PLCE1, PIEZO2, IZUMO4, DNMT1, ZNF547, PRKCH, NCK2, TSPAN12, PHF2, MEAK7, LYL1, ECPAS, PTMS, NTF3, NUCLEOLIN, ZRANB1, STON1, PLEKHO2, FSCN1, TMEM170A, ZNF780A, CDKN2D, FBXW11, DACT2, TUBB4A, THAP12, DLG1, IQGAP2, PEX6, CTC1, PIK3AP1, BIN1, RNF220, SRP68, TNS3, GRB14, DHX15, MAPRE1, S1PR1, CHCHD1, KEAP1, ELN, NUS1, FOXK2, IRAK2, DNAH11, ATN1, BOLA2B, SEC16A, APH1A, EMILIN3, OCIAD1, CD6, HACD1, SFMBT2, SYF2, CDH11, GYS2, AGPAT2, TSPAN4, ADSS1, DOCK7, GAB2, SLC30A4, SRSF7, MBNL2, PPFIA4, ZMIZ2, NFASC, ZC3H15, ATP13A3, EIF3A, PROSER1, MRPS11, ACOX1, RANBP9, ATXN2L, PARP11, HSPD1, CLN3, ARL4C, ADPGK, SORCS2, TP53I11, C5AR1, SLC22A17, TDRKH, GPR183, CUL9, HPS1, SLC30A1, ABCB10, MORN4, ID1, NCKAP5, CMAS, SIN3B, FYN, IL17D, TNRC6C, BORCS5, TRIM23, KLHL3, PLD4, ARL8B, BAG4, SLC1A5, TOM1, TTC17, SBSN, SLC25A16, SRCAP, ZNF423, TRPC4AP, PIGO, PTGS1, ARIH1, HECW2, SMC5, DTNA, CAD, ZNF496, FGG, TUT7, MN1, ZC3H4, MICALL1, ARHGEF1, SNRPA1, DAAM2, RAB5IF, WHAMM, COL27A1, RTN4RL1, GATA2, NUP205, TPI1, APOA2, EHBP1L1, WDR59, TVP23B, HOXA3, VKORC1L1, LAMA4, STK4, CCNH, STX1B, PAQR4, TINAGL1, DVL3, TOLLIP, NR2F6, ATXN7L1, MB, IL5, LRRC3, CDC37L1, TTI1, SH2D3A, TMEM154, FRS2, LAT2, MTMR11, MRPL47, KCTD2, GALNT16, METTL25, MTA1, CTH, TMEM114, CLEC10A, KDSR, RAC2, SH3PXD2B, NRROS, TMEM200C, EBI3, ABCF3, FASN, DIS3, PDLIM2, AKT2, APEH, ENTREP1, ADGRL4, FAM47E, UBE2V2, KIF1C, NFAT5, ZFAT, HADHA, FGB, FAM174A, TCF7L2, COQ10B, SNX9, GTF2A1, NPC2, ADIPOR1, PDZD2, MEF2A, MATR3, PUS7, PTPN7, VRK3, LETMD1, GNS, CABIN1, DMRTA1, GGA3, CMTM8, ZFTRAF1, PTPRE, DCAF10, RANBP6, PROSER2, TMEM203, PMP22, VAPA, ZNF286A, XPO6, PEX26, ABHD17A, SPRED1, GYG1, RMND1, CELF2, BCAR3, UBE3D, ARF1, ADCY4, MGAT1, EIF3I, DNAJC8, BPNT2, RNF216, ABHD11, CABLES1, PXDN, EDEM1, NME1, GOT1, KLHL24, EBAG9, FSTL1, BRSK1, APOBEC3C, ELOVL6, PDGFC, SRPK2, TTC7B, HERC6, TMEM101, CACNA1S, KMT2E, XKR5, AGRN, SLC25A27, MAD2L2, PSME2, PIF1, KHNYN, KPNB1, PPFIA1, GPD1L, FASTKD4, CHST1, RPL17, MAFK, ARHGAP35, HCST, WSB1, PPP4C, TMEM62, POFUT4, TAF2, RPP21, DDX23, OAZ3, COL8A2, ITGA2, DAG1, ITGB3BP, COL6A3, ROBO1, SLC35A3, POU2F1, AIDA, ATP13A1, RBPJ, MRGBP, HOXB6, SMTN, PRICKLE2, PAGR1, LEPROTL1, DNAJB12, STX6, IGDCC4, NEK8, MARCHF3, THRB, GLI1, PEA15, TTR, SORT1, KXD1, RBL2, PTAR1, SORBS2, FRMD6, CTTNBP2, UBE2G1, NRBP1, AP1G1, GMPPA, SFMBT1, TMEM70, TIPRL, C2CD5, CCAR2, EIF3D, SIDT1, IRF7, MTMR12, TOR1B, HSPA8, LIMK1, ULK1, AIMP2, CUEDC2, CERS6, ATG4B, TCTA, DCAF6, ZFPM1, AOPEP, SPRY4, MACROD2, OTULINL, PARD6G, ALKBH4, GLYCTK, TSPAN9, SEC61A1, SH3GL1, LBR, EPPK1, FAF1, TMEM135, TMEM131L, CEP192, ADGRL2, MAP4, STARD3NL, MAML1, THRSP, TENT4A, MATCAP2, RNF123, SS18, GMIP, BTBD7, WDHD1, DTNB, PCSK7, AGGF1, RNF217, MDH2, ZNF263, NUP214, ABTB2, GNG5, SERGEF, CBX6, SASH1, COL4A1, HSD17B7, ZNF518A, JCHAIN, REPIN1, PDE10A, LEPROT, ABHD17B, AARS2, ABHD3, EIF4E3, WDR25, MTFR2, CLBA1, RPS24, WNT9A, CLPTM1, NSG1, HS1BP3, TMEM43, SUPT4H1, MRGPRF, EXOC3L2, BICRAL, GRK2, MEST, SRRM3, PCED1B, METTL17, MIEF2, THAP3, ATP5MF, EXOSC6, LPP, DTYMK, CTNNB1, SLC16A7, FEN1, PNLDC1, RAPGEF6, MCUR1, BTAF1, RPL34, DHDDS, SEC24A, UAP1, TMEFF1, DPYSL2, NDUFA9, STX18, RBM42, TPT1, ABLIM3, GC, ZRANB2, TBC1D17, CBX2, GTF2H3, TST, TAT, LDHA, RBFOX2, ST6GAL1, MAP1A, AGAP1, RACK1, SPTAN1, NICN1, CCDC88C, MEA1, BEND5, RASSF1, LLPH, YBEY, GLI3, PRAM1, COQ6, POLI, CNOT8, DTNBP1, GNPDA1, PAN2, SKIC8, ZC3H12C, MORC2, IL1R1, CD52, PEX10, PTPN6, ASL, SLMAP, RAN, ZNF317, ZBTB47, HPS5, SCAMP2, MKNK2, YAF2, SMARCC2, PEF1, ZNF274, WRNIP1, EIF4A2, RPL13, GMPS, SYNPO, ELOB, HIVEP2, CCNL1, DHX34, ARMC1, LRIG3, TUB, SLC25A32, SLC35B3, WNK1, SLC2A12, SLC8A2, MISP3, ZNF526, GART, RREB1, TAP1, ATF7IP, GMFG, IGF2BP2, RPL11, WDR1, VCPIP1, SEPSECS, AP3S1, MOSMO, EVA1A, MRPL12, MAP2K3, PARP12, TRAPPC6A, RAB29, FAM89B, ZNF473, DAPK1, CELF1, ADRM1, KCTD9, GPR20, PRMT5, GTF2E1, LIN37, THEMIS2, SLFN12L, PRCC, PITPNM3, PRPF3, PHACTR1, RASL10B, OXR1, EFNA4, KDM3A, NAP1L1, FAM120A, QKI, TBX15, DHX35, STRADA, FBXL14, LY6E, TMEM115, RAB1A, POLL, ARCN1, TICAM1, NSRP1, BCL2L1, BCDIN3D, PFKP, SECTM1, REXO1, VLDLR, TXNDC5, STAU2, PTK2, ELOVL2, RNF130, PIAS2, ZDHHC12, STRAP, IQCC, PPM1B, TUBGCP6, YKT6, UFC1, DUSP10, AREL1, SRSF3, NFAM1, TTLL12, VAV1, PANK4, RBP1, CCDC124, RABL2B, UTP25, DSEL, MYORG, RAB36, KDM5A, TRAPPC5, PSRC1, ARL5B, GTF2F2, SFRP4, SRSF11, SRSF2, PHF12, MTA2, GADD45GIP1, VPS50, TOP3A, KIT, MPDU1, TMEM14C, COMMD4, MPP4, SMIM10L1, CBLL1, ANKRD11, ARHGEF15, NOL9, LMLN, IL27, EOMES, DNAJC2, MAML3, GPS1, TRIB3, ARHGEF12, TAPT1, MARCHF1, SLC11A2, RAB13, COQ9, PLAC9, RAB4B, DDA1, MFAP2, ELF1, B3GALT2, MRM2, CDC42EP5, DUSP18, NDUFS5, HNRNPAB, SNRPF, MRPL49, BTF3L4, GEMIN2, HPD, ZFAND3, PLAT, TNC, ZNF507, PPP2R5B, NAF1, REV1, CWF19L1, INTS11, TUSC1, EIF4G1, KIF3B, PGBD4, CMIP, ERI1, RIOK2, CPLANE1, PPP1R16A, NR3C1, PRKCSH, LRRN4, ADGRE5, GET3, MEMO1, ACTR10, KCNT2, FLT3, CMTM3, NOCT, PIK3R2, PDGFD, JARID2, DACT3, PDPR, INO80E, USP7, ZDHHC5, TSPAN5, PKP4, IREB2, ZBTB21, FABP5, HDHD3, MAP2K4, NMRK2, DAPK2, MMP15, KIAA2013, MAP7, GLT1D1, PSD3, CDKN1C, DUSP3, MRPL4, SRGAP1, BORA, SLAIN1, FES, FIZ1, BAZ2A, CTIF, SRRT, GATA3, CXCR4, TLDC2, CAVIN1, ZBTB40, ZNF335, THNSL2, FCHSD2, CILP, SERPIND1, RAPGEF1, YIPF4, CD22, MIX23, RBBP8, DENND4B, LGALS12, RPL27, AFDN, DNAJA3, TES, TRMT6, CDC42SE1, NBL1, XRCC3, RAB30, LLGL1, GPATCH8, IFT43, PI4KA, CMPK1, GNPNAT1, KRI1, TPST1, PSTPIP1, SGPP1, ZNF784, SKP1, TPM4, HELQ, TNPO2, ALG6, RAB3IL1, WBP1, NOB1, PUS7L, TRAF4, TRIAP1, SHQ1, PPHLN1, NRN1, CCN2, ASB14, MRPL27, BTN2A2, NDOR1, CDADC1, EIF3J, PPP1R12B, APOL4, MTHFD2L, IL34, RB1CC1, IRF9, EGR3, SEMA6A, SLC20A1, GALK2, STAM, COQ3, PLIN5, ID2, UBR1, NFKB1, SETDB2, TMEM219, HECA, TSC22D2, NFKBID, GRAMD4, TSN, APIP, HDHD2, PKNOX1, PCBP2, HORMAD1, ZNF326, ENC1, HMGN4, TIMM23, ZFPL1, DPH5, NR2C2AP, NCOA7, ISG20, SETD1A, ELOVL1, CHST14, C4BPA, LMBRD2, STX7, C1GALT1, TERF2, FZD5, EGFL7, TRMT10A, MRPL16, WDR53, LDB1, CDC73, FN1, RPL7, GGA2, MMP11, PRKAG3, PRRX1, HOXB4, LTN1, KIF13A, CNN1, CCDC167, YOD1, NAB1, EPS15, PCMT1, USP47, AHNAK, BCKDK, AASDHPPT, BRIX1, KANK2, ANGPTL8, ZNF561, STAG1, CHRNA5, NUDCD3, MB21D2, MRPS12, LRRC25, AK6, AP2M1, ERC1, C1R, CSF3R, RABL6, CREBRF, ZBTB35, SLC71A1, TADA3, ZNF428, WFS1, MRPL23, ARHGEF17, PKIA, ATG4D, PNRC1, MAP4K1, RPL5, PRXL2B, TAL1, SATB1, SMPD4, HCRTR1, ZNF24, GET1, LRP1, ZMYND11, ZNF354B, RAB26, PCDH18, HNRNPC, ZFAND5, RING1, SETD5, GDI2, CCDC80, RTF2, BMPER, BMP6, MTREX, KLRC1, SERPINA3, SPHK2, NAA30, ATP2A3, ZNF669, PRMT1, TBL3, SAMD9, SUCLA2, IQGAP1, ORMDL3, SNRNP200, LRRC4, CSF1R, ANKRD40, ARL6, SLC25A28, LONRF1, PFN1, HNRNPM, POGZ, TNRC18, SPG21, HEG1, EIF2B2, SRSF10, LAMTOR1, PRSS23, PSMD12, CEBPG, CCDC28B, ORAI2, KMT5C, SPART, DPP9, GID4, NACC1, PHLPP1, GIGYF2, TXNL4B, LHX2, DNAJA2, SORBS3, TMCC2, VAT1, AHNAK2, GLIPR2, CENPM, POP4, SEMA4B, ZFAND1, EPB41L3, SMCR8, ST8SIA4, CLPX, ARRDC3, RPS21, SDC2, MVB12B, RPS7, GALNT17, KDM2A, PARG, GALNT1, ZNF14, EPHB3, TBC1D10C, XRCC6, ZNF385A, TRPV2, ANAPC5, NUFIP2, XPO5, NEK7, ZBTB38, PRKAR1A, MFHAS1, RPS12, AAMP, TTC9C, SOHLH2, NHSL1, SLC39A14, IFIT2, NOP56, CLDN1, DACT1, TRAFD1, IGFLR1, STXBP2, WIZ, SMOX, CNDP1, PABIR1, FXR2, VAPB, R3HCC1, TTC33, GINS1, LRP6, USP53, TAF10, ASGR1, ZBTB16, DDB2, MED12L, OTULIN, PTPN9, MAK16, BANF1, SETD2, PTPDC1, KLF10, CCNJL, RBBP4, TNRC6B, RANBP3, PHF13, FLOT2, CXXC1, ZNF721, INPP5D, NUCB2, RASGRF2, KDM3B, UBE2N, SLC35F5, BTN2A1, RGCC, MAN1A1, NSUN2, GPATCH4, HNRNPH3, ZNF407, UBR4, HDGFL2, SYVN1, MGAT3, NFE2L1, FIS1, TRIP11, SCNN1D, USP21, NR6A1, CIB1, CES2, SRGAP2, SREBF2, CALR, FHIP1B, RAB2A, AKAP6, TOMM5, UBL5, ADORA1, BLOC1S2, HSPA5, CHST12, SNRPB, SRP54, VMO1, FGD5, MRPL22, MITF, SLC10A1, SEC24D, HSPA6, SMG8, HP1BP3, MPP2, RNF144B, ANKMY1, RRM1, OSBPL10, DCUN1D5, NEMP1, ENTPD5, GFOD1, HECTD1, ZNF136, TFIP11, DCC, GUCY1A2, LY96, P2RX5, BLOC1S1, SH3BGRL3, DRICH1, CNOT1, CHD3, AGT, ZC3H7B, NOP9, MOXD1, MUL1, KLRK1, CIITA, BBS7, ALPL, MAP3K14, BCAM, HSPB7, ZNF480, SLIRP, IER3, COLEC12, RNF10, PSMA3, IMPDH1, DNTTIP1, UBTD1, FRMD4B, ELAVL1, NOP10, SBF1, SF3A2, BCL7C, HTATIP2, WEE1, NEK6, FAT4, PCDHB6, PRRC2C, TCEA1, CORO6, SCD, SMIM15, NSA2, ZMIZ1, SCMH1, TRMT10B, RAB23, POLG, CBX8, PALB2, EXOSC4, RAMP1, MFAP4, HDGF, ECSCR, RALBP1, GPR4, EPN2, RARA, NPLOC4, PPTC7, ARHGAP26, CHUK, ATRAID, TMEM45A, ZNF607, POLR2F, KCTD1, HOOK3, ST6GALNAC3, AURKAIP1, ABCA1, CUL4A, TRIP10, FBXL6, LSM14A, DGUOK, MIPOL1, PSD4, CD7, COPB2, LMBR1, APPBP2, CCHCR1, FRG1, FNBP1, TMED2, PPP3CB, MRPS21, PCED1A, EEF2, NTHL1, IGSF6, AMD1, CTNNA1, TXN, CCL2, RPL9, PDK2, PPP2R3A, TNRC6A, FZD8, ZNF76, UBN1, ADCK2, IFI16, SGMS1, THYN1, PEX7, NSL1, PREX1, RNF150, FOXN3, SPAG9, SLC43A2, CNNM4, GPR107, KCNE4, TGFBR1, HSD17B4, ZNF823, ENKD1, FUBP3, TRARG1, ATP2A1, MBOAT7, CAMSAP2, ENO1, CLASP1, PNISR, ZNF211, RBMS3, LAPTM4A, MXI1, SUMO3, SLC25A37, EIF4ENIF1, MPRIP, SIK1, UBE2S, BEND3, CDH2, DNAJB14, PPIA, VPS13D, ZC3H13, DDX21, ZNF667, CYP2C8, MFN1, PSMD1, PROSER3, NDUFAF5, SEC61G, RASSF7, MICOS10, PEX14, CALM1, R3HDM2, GIT2, CDKL1, CYTH4, CHMP6, ABHD8, ATL2, TMEM53, OAF, HMGN2, EFHC1, FOXK1, FGL2, ISCA2, ABCB4, ARHGEF10L, SRF, STK17B, UHMK1, HIKESHI, FBXO8, RNF180, ANGPTL2, ZNF367, LAMTOR2, CGGBP1, TFG, GTF2I, NIP7, ELOVL5, IGFALS, THTPA, CUX1, OSBPL8, RPS27A, CORO1B, ICAM2, CDC50B, CD81, RPS18, TNNC2, PDZD8, SPOCK1, CHPF, RBMXL1, C5AR2, RASD2, ROCK2, ZNF689, ZNF18, TGFB1I1, KPNA2, GDF7, ERP44, OTUD6B, HAMP, AZIN1, FRMPD1, CCNJ, SFSWAP, CNOT6, ZSWIM9, PKIB, RIGI, ANAPC11, NPAS3, PPP1R10, INAFM1, UPF2, NPTN, BNC2, SYCP2L, MRRF, NTMT1, IL18R1, IL12RB1, MAGI1, ALS2, TBC1D15, ZMYND15, GPR146, ZNF438, PVR, MCM8, RILPL2, KATNIP, RECQL4, TIA1, SEC31B, TMEM170B, SLC6A7, PDIA6, DLST, DCBLD1, SPEG, ARHGEF25, CTR9, SCAMP3, TRMT61A, TAX1BP1, NUP58, CCDC85C, RBM48, TULP4, ZNF576, JADE1, CDH5, HRK, SLAIN2, SLIT3, NIT1, NMT2, RPL10A, DBP, UNC50, DNAJB11, SHFL, RPS5, ANKRD29, PCIF1, RWDD3, KLHL18, VPS16, ATP6V1C1, FRYL, LAT, MINK1, ZFP41, FYB1, TSSK2, SLC35B2, PAPLN, FAM171A1, SCN3A, MRPL15, HYPK, EPHB4, NOTCH1, BCL11B, LIMD1, NEIL1, HCFC1R1, IGFBP7, NDRG1, MFAP1, INKA1, FCER1G, NKD1, SRSF6, FANCG, ABR, KLHL21, IGF1R, EVPL, RASA2, SLC25A40, CLEC16A, CDCA5, ANKRD9, LBH, SARM1, MCM5, AGPAT4, PURG, RAB5A, WTIP, POLR2A, MORC3, EMILIN1, WDR5, GHR, PLCB3, ASF1A, ATF2, GIGYF1, ISLR, PTDSS2, DGCR2, TMEM182, RAD23B, PHLDA3, ING5, CWC25, WAC, IRAG1, ICOSLG, SEC63, FMN1, ANKIB1, ASH1L, UBC, MAP1B, DIO1, VDAC3, ANXA7, SLC41A1, BTBD1, APLP1, SEPTIN9, GPR35, CD2BP2, RPL18A, PDE11A, BRD9, NME5, TCERG1, AHR, TNFRSF10B, HMGN3, RPAIN, P2RX4, CHPT1, ZNF12, S100A11, TP53INP1, ZNF549, SH3PXD2A, CHERP, RGL1, CLEC9A, U2SURP, SLC4A4, MBTD1, ROR2, ZNF837, PLN, DNAJC16, PCK1, SLC26A1, ANKRD6, SYT17, MTG2, WDR37, ZNF551, AHDC1, MDM2, NUP85, HCK, PGAP3, GRK5, CLK3, CPSF7, WNT11, S100A10, SNX4, NAA60, RPS6KB1, UBE2T, SMYD1, SLC25A19, DNAJC6, EZH1, ZKSCAN7, EML2, GRWD1, GPHRB, NUP50, IL6R, TRIM7, PLEKHG5, FBLN7, TRAPPC1, IPO7, NDC1, MARF1, RWDD1, ARFGAP3, ATP5F1E, PPP2R1A, SDHAF3, CSTF2T, MICU2, TRIM37, KLHDC9, TTC31, CPSF2, KCTD20, CBLB, WASF3, S100A6, CORO1A, ZFR, THBS2, ITGAX, TMEM131, TMEM39B, DICER1, MYADM, RASSF10, MLLT1, AUNIP, ZNF569, MAP3K2, CCR10, COPS6, TEF, RAP1GAP2, PSMC6, FBXL19, TUT1, STAU1, ASXL2, FTSJ3, ARRB2, MIER1, INO80, MAPK12, LRRC45, AMPD2, TNFAIP1, ANKS3, AEBP2, RRH, EPHX1, EPG5, LUZP1, DNAJB1, ACBD5, RXRG, MAPK9, IER5L, ADCY9, CD53, CFAP57, PGAP2, UCP3, DNTTIP2, TRIM63, NFX1, YWHAB, PHRF1, ZSCAN20, ZDBF2, VMAC, EARS2, KIF16B, MMS19, ZCCHC24, TRIO, PWP1, ATP11A, CHMP3, NDUFAF8, NSUN4, SPPL2B, MRPS28, ADNP, ISM1, TRIL, INAFM2, SERINC4, VCAN, KLF13, REST, ARL15, CDC42EP1, BID, SENP1, ZNF622, FAAP100, SQSTM1, PCDH1, TAB2, USP33, STING1, NR4A2, VPS37D, MEIS1, TSHZ1, STX8, HIVEP1, ECT2L, RTF1, PCDHB15, PDE4DIP, PDE9A, RPS28, SAMD4B, ESRRA, ALYREF, DOCK6, LRRK2, EMP3, CCNG1, IGFBP6, HK3, PID1, SMTNL1, HTT, LGR5, CHCHD3, CDH19, CIBAR1, HSCB, DDX24, CBFA2T3, SLC38A9, MRTFA, MACF1, RNF167, TBC1D32, DNAJC30, SLC12A7, F2, LTBP4, STK24, IL1B, WNK2, SPECC1, ST3GAL2, PTPRU, PINX1, CARM1, XPO4, PTGIS, CTDSP2, KIFAP3, MAD2L1BP, PSMB8, DEDD, SPN, PEAK1, SOS2, MOB1A, MST1R, EMC7, OSGIN1, CHCHD7, PHB1, NSUN5, ANG, TWSG1, JAG1, CCNI, UBE2B, CFI, SNED1, RANBP3L, ERBB2, CREBL2, KPNA3, TLR3, RHPN2, FADS3, MARCKS, POC1B, PLIN1, IPPK, SAMD1, CRBN, ZNF501, RGS2, CCP110, MAP4K3, TRERF1, ZWINT, UBQLN1, BOP1, SIDT2, JTB, ENO3, SNF8, CLCN3, MNT, WDR38, EIF4H, RPS6KA4, ZNF316, UBN2, SDHB, AKT3, BARX2, TKT, HEY1, BARD1, AFM, KDELR2, PLIN4, BEND6, DHX36, SRRM2, SNCG, DIABLO, HSF1, KBTBD2, MRC2, PAQR6, CUL3, METAP1D, CLCF1, RAB8A, SRSF8, ZBTB10, ATF6, SCNM1, PIGS, EXTL3, ACBD3, MED23, SLC16A13, YAP1, LYVE1, PLCD3, PNO1, RAB7B, UPF1, EFCAB7, SHC1, KLF5, RPL19, CD74, ATP1B3, ACHE, KRT80, E4F1, FXYD5, ETS1, TUSC2, ZNF512, TRAF2, DEXI, SMAD1, DHX9, TBCD, MRPS15, RPL22, FDXR, PSMA4, MMADHC, MRPL20, DYRK1A, SLC7A7, CRIM1, UGGT2, C3, FGFR4, C3AR1, VWA3B, ABHD13, IFNLR1, S100A8, DNM2, POLE4, PPA1, ZNF513, TNFRSF19, ORAI1, CTDSPL, CDC25A, FREM1, CASP2, PGS1, WDR6, BUB1, PCDHB14, LMOD1, OGG1, PRF1, TMCO1, GAS2L1, LRRFIP1, COG2, RHOT1, APPL2, NKTR, JPT2, SREBF1, PLCB1, CCT6B, ATP6V1H, B4GALT3, AKNA, BLOC1S4, IFFO1, B3GNT8, DNAAF10, CAMK2N1, ITIH2, MCU, RDX, TRA2B, RASGRP3, CASP8, DNAJC17, TCIM, DUS2, CDCA7L, LPL, HDAC7, ARHGAP27, MYL6, LAMP1, ASCC3, CLEC2D, POLR2L, ZNHIT2, SENP7, CHST11, RPS26, SURF6, RASGEF1A, INO80D, NSF, VPS26B, MDFI, MYO1C, DYNC1I2, TIRAP, GNG12, BRD1, QRICH1, SIPA1, SMYD4, THRA, KBTBD3, XXYLT1, ZNF641, PARK7, TSHZ2, RADIL, PIGU, CDYL, SESN3, SEC61A2, SLC25A44, SCAF8, DCAF12, RARB, DFFB, KRT18, AKAP1, CLPTM1L, MLIP, PDE3B, PRKCZ, ADAM9, UBE2E1, NSD3, GTF3C4, NOL12, MAPK11, RARRES1, TSC22D4, PRELID1, STX4, GSR, ATG2B, ACTR2, ZFAND2B, EDN1, GSN, AGO2, COL5A3, NEBL, KRT19, ITIH1, RMC1, EDEM3, ZNF318, NRP1, ARHGDIA, PPP1R13B, TMEM88, ZNF691, C1D, AFF1, NOP2, FRAT2, ZNF264, ACTR3, PECAM1, FAR1, EIF3G, PRIM1, AURKB, ALMS1, CEP170B, IRAK3, ATP5ME, MTURN, CORIN, DGCR8, CEP85, MRPL34, THBS1, DIP2A, LACTB, NAMPT, SMAD5, PFDN4, FKBP2, CCDC42, TLNRD1, YPEL3, NME3, ITCH, UMAD1, UBA52, MYBPHL, CSNK1G2, SMC6, HAUS1, SPP1, TGFB2, ZNF200, PLPP5, RASEF, FAM170A, GAS7, ERF, WDR82, IRF2BP2, PTMA, SLC25A25, USP12, TMEM134, PTPN4, OGDH, SEPTIN1, PEDS1, SELPLG, LRRC75A, S1PR4, CLINT1, ZBTB18, EMC3, HSP90B1, CNOT9, CCNYL1, NDC80, DIPK1A, ARHGEF3, PAXX, SEPTIN11, GPRC5C, MYZAP, PLEKHM1, TK2, ING2, TRIM36, BAP1, PPP1R37, KDM5B, KAT2B, KIF7, BOC, GET4, COL5A1, MGAT5, IQGAP3, MAP3K7, RAB32, ZNHIT3, DZIP1L, OTUD7B, ARHGAP39, LRATD2, BSCL2, TIGD5, PDF, SRBD1, PYM1, ZNF444, PJA2, IGSF3, FAM43A, SERPINE3, ATP6V1A, RNF40, NUDT21, ABL2, YIPF2, FLI1, FAM169A, REV3L, CD63, SELENOT, ZHX1, MXD4, PACS2, KLHDC3, EGFR, TMSB10, ZNF618, KMO, DUSP23, GPATCH1, ACTR8, USP45, PLEKHF1, PBRM1, AKAP12, TOMM40L, TRAPPC13, TRIM47, IGSF9, PPP1R35, HEXIM1, IFT20, ARNT, PURB, FBXO5, KCTD15, CDHR4, KREMEN1, DDX31, MICAL3, CHKA, EWSR1, ACAP2, CCSER2, SHARPIN, TENT4B, RRBP1, MAG, SURF2, CNIH2, C1QB, ARID1A, ZBTB49, PSMA7, PRORP, RHEB, SLX4IP, NUP160

Column: mmc9.csv--Unnamed_1
Genes (740): PPP2R5D, EIF4ENIF1, MORF4L1, NPR1, CRYGD, SOHLH2, SERF2, SGPP2, CCDC121, PPP4R2, PPP1R16A, KREMEN1, ARHGAP25, CASP9, KCNG2, PTPN2, ZNF304, OPTN, BAMBI, JUNB, GALNTL6, CA3, TOMM34, ENGASE, STXBP5, FCGR2A, MICAL3, BZW1, PRKAG2, SEMA4B, VTA1, RGMA, NPR2, SSPN, AVPR1A, KLHDC3, PMAIP1, NSUN4, TTC39C, PIGK, DSE, MVK, RAB31, THAP6, IL1RN, RHOF, MEX3C, NAGLU, HABP2, TPD52L2, HPCA, BTBD3, VSTM2A, TM7SF3, EVA1C, LRRC27, CHMP7, NUAK2, CDH19, TTI1, MRPL39, LRCOL1, PEX3, TENM3, EIF3D, PDE10A, DNAJC30, AHNAK2, LMF2, DVL1, CRYBB3, FLRT3, HLF, KLRF1, SMOC1, ADAMTS14, POLE, SUPT20H, DEFB1, LGALS8, PJA2, C1QBP, SACK1D, LRATD2, CCDC188, BUB3, RNF180, VCF1, MSRB2, CTNNBL1, HEXB, CDK5RAP1, RTN4R, MARCHF8, MFAP5, DONSON, ROMO1, TMEM150A, MSL1, TMCO1, GPATCH3, MBL2, BBS9, IL33R, ID1, DENND3, DCBLD1, GABBR1, BLTP2, UBXN2B, CHAD, SUMF2, GFOD1, LAMA2, LSS, TCIM, PSORS1C2, ZBTB17, WDR97, COG3, KIAA1328, HYAL3, TDO2, TRIM17, TRIM56, PSTK, RPL32, RPLP1, POLR1H, CD8B, GSTO2, SLC30A4, RAD51AP1, HOOK1, CD72, GSTK1, DPYS, SIX5, SRP9, THOC3, PCDHB16, CEP192, CASP6, FSD2, WDSUB1, ZNF37A, PXDNL, TLR5, GPR39, DYNLT2, FZD8, ADAMTS5, LYNX1, BNIPL, SPTSSA, KIF1C, NAB1, KAT2A, STON1, FCGR2B, PRRT1B, EPHA2, UGT1A9, EIF2AK3, SCAMP5, GMDS, SPATC1, ACBD5, ENTPD6, XXYLT1, EMILIN2, CEP57L1, ETNPPL, IQUB, SLC46A3, UBOX5, PHLDB3, TNFSF18, TPTE2, ANKLE2, MDC1, KCNIP4, TMTC4, NOP10, TBX15, TCF19, PURG, FLOT1, ABCC10, APBB3, GALNT2, ECD, STARD5, LMAN1, MRPL19, VASH1, DPH6, TNFSF11, FOXK1, SLC22A1, NOL12, CPQ, TCF7L2, TRAF2, CD247, HSBP1L1, GALK2, IRS2, CAPSL, SLC37A1, SLC16A3, PHYH, SHPRH, TEKT2, TBX4, PTGER2, DHRS12, ZDHHC20, ACTA1, YARS2, USP42, RTCB, TOX, TUBA8, SMCR8, SLC26A5, CDK8, CFAP69, RSRC2, DYRK4, TMEM240, USPL1, PRH2, FAM120A, MKI67, PARP4, ERGIC1, ALDH3A2, THAP3, ADNP2, COQ4, MRPL18, ZNF655, P4HB, NIT1, PPIC, SURF6, F13A1, CHST3, YBEY, CRB1, CCDC85A, HSPH1, KLF6, FAM216A, CABYR, RNF223, RUNDC3B, SEPTIN10, ACADL, ATRN, ZBTB5, PRC1, LOXHD1, NFIA, CELSR2, SNU13, ZDHHC4, NGDN, N4BP3, MGMT, RHOU, PAWR, PARD3, ETAA1, ASAP2, MBD1, TSNARE1, FGF6, KATNAL1, MPST, POLR3G, NOTCH2, WSB2, CRACDL, ITGA11, OSBPL11, KCNK13, IL1B, ABHD13, CNNM4, MRPS9, RASL10A, PRRT4, CLDN5, QTMAN, IL6, GNG12, IL1RAP, TRMU, EXOC8, CLSTN1, TOR1B, TFDP2, GPATCH8, SH2B2, CYTH1, CELF4, CMTM8, METTL25, ZNHIT1, ALB, RNF11, CABLES2, MIB2, ADPRHL1, OLR1, RADIL, REN, POLR2J, NTF3, CENPM, ANKRD26, GUCY1A1, ODF2, JPH4, ZNF26, NUDT6, LPL, ID4, CBX5, PAQR6, RASGRF1, CDC6, SORCS2, ANKRD24, HEATR1, SGMS2, GTF2F2, RNF10, IKBKB, MAFA, PPFIA4, PPP1R10, LAMP1, ST3GAL5, HERC1, SLC6A19, TST, SERPINB8, RERG, PPP1R3G, PDS5A, RASGRP1, DEPTOR, BBS5, DIP2C, ZNF516, SIN3A, CACFD1, GALR3, CD5L, CLNK, CYS1, ALDH18A1, TATDN3, TMEM245, TMEM132C, SLC9B2, BHLHE41, SLC39A2, PPP2R2C, AMPH, RDH16, RPTN, WDFY4, TMEM236, PEF1, SMOC2, GSDMC, WBP11, CKAP2, C1GALT1C1L, GALNT1, TUSC3, ATP10A, MCF2L, FIBCD1, MAN2C1, HYAL1, RGS10, GPR31, CSGALNACT1, HERC2, CCNT2, RIOK2, TDRD10, ZFAND2A, CAND2, TNFSF13, NCAM2, RAE1, MFSD11, ZBTB49, CCDC6, MRPS2, SH2D4A, SP3, MRGBP, NSUN5, CCDC32, SLAMF7, GRTP1, ZCCHC2, LCA5, RASAL1, SNAI1, CXCL1, CD38, MAP4K3, PRIM2, ZFP57, CEP250, RCCD1, LPA, YWHAQ, DIP2B, TSPAN31, ACVR1, ZMIZ2, NAAA, TMEM168, TRAPPC6B, GTF2I, SURF2, PCDH20, NIBAN2, SERINC1, PPDPFL, SCRIB, ADIPOR1, RCHY1, ZNF639, PYCR3, TRIB1, TPT1, CANX, GAS1, ELAC1, SOCS6, TMEM183A, TXNDC15, ZNF366, NAGA, REV1, CILP, ALOX15, RND1, NAA50, HAAO, NEURL1B, YBX1, TM9SF4, INTS8, RAB28, ZFAND4, SLC20A1, ZNF670, TVP23B, FBXO47, SH2D6, NLGN2, TBC1D9B, CATIP, RGCC, KDSR, GRP, IDH1, ENTREP2, LDLRAD4, ERICH1, SFPQ, SLC16A14, ODF1, TNFRSF10C, EDEM3, COG2, DENND1A, ZBED8, LCLAT1, TIAM1, FHL2, GFRA2, SEPTIN14, HSPB7, COQ6, UBE2J1, SAMD11, ABCD2, CARD10, ENTPD2, SLC6A13, IL13, MYOCD, ASCC2, CENPA, SLFN12, BTBD19, LLGL1, TET3, INPP5A, TRIM41, SIRT7, RNF146, CHD7, CIMAP1C, SELENOM, LPIN2, CRIPT, STX18, TMEM272, EXOC6, DHRS7C, PRNP, LRIG1, SESN1, SEPHS1, SEMA6A, STUM, NCKAP1L, EXOSC9, DNAJC2, KLHDC7B, ZNF777, TNFRSF21, JARID2, TRIM54, GPNMB, TWSG1, SYNGAP1, R3HDM1, GDI2, SPC25, MYH2, SLC6A12, PLXNC1, PHKG1, PTGR3, BCL2L11, AP3M2, ADA2, CHAMP1, TMEM200C, CREB1, INTS10, SLC4A1, TPRN, SMARCA2, NAT1, SLC66A2, RMI1, DHX37, GPN2, SPATA32, INO80C, DCTN6, SART3, BLOC1S6, WASHC2A, FAM186A, FIP1L1, NSUN7, LRRN4, FGG, ATP8A1, PCDHB6, WDR64, RNF6, CELF2, KIAA0319L, RNGTT, PLPP4, RBFA, TMEM87B, HBS1L, ONECUT2, S100A2, SLC39A8, FGFR1OP2, TTC23L, SOD1, POLR1B, MESP1, HSPA6, FAAP20, SLC25A1, VWA2, RAB38, ADA, PER3, TRIM7, FASTKD1, RASEF, TAF8, APOLD1, PGBD5, FITM2, NGFR, CKAP2L, CACHD1, DNAAF11, LAPTM4A, TXNL4A, EDARADD, ZNF669, SPRY2, SEPTIN9, SPINK1, SLC71A2, EGLN2, ITLN1, FGF9, MTHFD2L, DBI, SLC2A5, OST4, KCNIP3, DPM2, GPAM, ATP6V1D, CD1C, ZNF70, MPPE1, MYOM1, ZNF682, CACNA1D, DNAJC16, STK10, CALHM2, EPYC, FAM13B, SEPTIN11, MBNL2, TM9SF3, SLCO4A1, CDX2, CDH26, POMGNT2, PLEKHA6, SOWAHC, ARMH3, CALY, FBXO11, POLG2, RPL21, GLRX, ITGA8, ATP5PO, SRMS, AKAP13, SPART, SV2B, TRARG1, RFNG, TMEM116, CWC22, KIF5C, TBC1D31, TNFRSF11A, ERG, CDK1, SLC35B4, PLEKHG2, COPS7B, CAD, CARMIL1, CEP350, TMA16, CLN5, AK1, WNT10B, SNX5, FNBP1, SNUPN, WFIKKN2, RAB3GAP2, TRPS1, ZNF662, CAPN11, NANP, NENF, ZUP1, TNFRSF10A, ZNF12, CCDC30, ZNF518A, TCN2, MPHOSPH8, CPSF4L, CSNK2A1, SIRPB2, SCARF2, HEBP2, SEMA3B, CNDP2, TMEM37, MERTK, TPM1, MRPS27, MRPL14, INPP4A, UNKL, KCNE4, SIX4, EBF3, EPHX1, HFE, IL1R2, PSMG3, RNF19A, CPNE3, FGD3, GRK5, PAQR5, PDGFA, RTF2, GNAT2, PBK, HSD17B7, ATP8B1, FBXO15, USP39, TRIB2, TIGD5, CUL1, ATP9B, GUCY2D, TIMM21, CARD9, TFB2M
